Source: Rummagene, which extracts columns of genes from supplementary tables. Genes are given as human symbols even where the study used another organism, and not in the table's order.

Genes (227): ACCS ACCSL ATG2A ATG2B BLTP1 CACNA1A CACNA1B CACNA1C CACNA1D CACNA1E CACNA1F CACNA1S CATSPER1 CD109 CEP250 CHD6 CHD7 CHD8 CHD9 COCH COL12A1 COL14A1 COL20A1 COL6A3 COL6A5 COL6A6 COL7A1 CRB1 CRB2 CROCC CROCC2 CUBN CYP3A4 CYP3A43 CYP3A5 CYP3A7 CYP3A7-CYP3A51P CYP4A11 CYP4A22 CYP4B1 CYP4F11 CYP4F12 CYP4F2 CYP4F22 CYP4F3 CYP4F8 CYP4V2 CYP4X1 CYP4Z1 DENND2A DENND2B DENND2C DENND2D DLK1 DLK2 DLL3 DNAH1 DNAH10 DNAH11 DNAH12 DNAH14 DNAH17 DNAH2 DNAH3 DNAH5 DNAH6 DNAH7 DNAH8 DNAH9 DSCAM DSCAML1 DYNC1H1 DYNC2H1 EYS FBN1 FBN2 FBN3 GALM GLRX GSTA1 GSTA2 GSTA3 GSTA4 GSTA5 GSTP1 H3-3A H3-3B H3-4 H3C1 H3C10 H3C11 H3C12 H3C13 H3C14 H3C15 H3C4 H3C6 H3C7 H3C8 HMCN1 HMCN2 HPGDS HSPG2 IGSF10 LAMA1 LAMA2 LAMA3 LAMA4 LAMA5 LAMC1 LAMC2 LAMC3 LRP1 LRP1B LRP2 LRP4 LRP5 LRP6 MATN1 MATN2 MATN3 MATN4 MED13 MED13L MFRP MTOR MUC16 MXRA5 MYH1 MYH10 MYH11 MYH13 MYH14 MYH15 MYH2 MYH3 MYH4 MYH6 MYH7 MYH7B MYH8 MYH9 MYO5A MYO5B MYO5C MYPN NALCN NIPBL NOTCH1 NOTCH2 NOTCH2NLA NOTCH3 NOTCH4 OBSCN OBSL1 PALLD PCDH15 PDS5A PDS5B PDXP PGP RAD50 SBF1 SBF2 SLC16A10 SLC16A12 SLC16A14 SLC16A4 SLC16A6 SLC16A9 SLC26A1 SLC26A2 SLC26A3 SLC26A4 SLC26A5 SLC26A6 SLC26A7 SLC26A8 SLC26A9 SLC9A1 SLC9A2 SLC9A3 SLC9A4 SLC9A5 SMG1 SPEG SPTA1 SPTAN1 SPTB SPTBN1 SPTBN2 SPTBN4 SPTBN5 SZT2 TBXAS1 TNFAIP6 TPRX1 TRRAP TSSK1B TSSK2 TSSK3 TSSK4 TSSK6 TTC3 TTN UGT1A10 UGT1A4 UGT1A6 UGT1A7 UGT1A8 UGT1A9 UGT2A1 UGT2A2 UGT2A3 UGT2B10 UGT2B11 UGT2B15 UGT2B17 UGT2B28 UGT2B4 UGT2B7 UGT8 VIT VPS13B VWA2 WDFY3 WDFY4
Column: ACEL-21-e13716-s005.xlsx-S4E_dsb2_UP-Unnamed_23
Caption: one trial and 13 were short‐lived in at least two trials (Figure 1a,b, Table **S1**)  Table S1  Click here for additional data file

Genes (231): ACCS ACCSL ATG2A ATG2B BLTP1 CACNA1A CACNA1B CACNA1C CACNA1D CACNA1E CACNA1F CACNA1S CATSPER1 CD109 CEP250 CHD6 CHD7 CHD8 CHD9 COCH COL12A1 COL14A1 COL20A1 COL6A3 COL6A5 COL6A6 COL7A1 CRB1 CRB2 CROCC CROCC2 CUBN CYP3A4 CYP3A43 CYP3A5 CYP3A7 CYP3A7-CYP3A51P CYP4A11 CYP4A22 CYP4B1 CYP4F11 CYP4F12 CYP4F2 CYP4F22 CYP4F3 CYP4F8 CYP4V2 CYP4X1 CYP4Z1 DENND2A DENND2B DENND2C DENND2D DLK1 DLK2 DLL3 DNAH1 DNAH10 DNAH11 DNAH12 DNAH14 DNAH17 DNAH2 DNAH3 DNAH5 DNAH6 DNAH7 DNAH8 DNAH9 DSCAM DSCAML1 DYNC1H1 DYNC2H1 EYS FBN1 FBN2 FBN3 GALM GLRX GSTA1 GSTA2 GSTA3 GSTA4 GSTA5 GSTP1 H3-3A H3-3B H3-4 H3-7 H3C1 H3C10 H3C11 H3C12 H3C13 H3C14 H3C15 H3C2 H3C3 H3C4 H3C6 H3C7 H3C8 HMCN1 HMCN2 HPGDS HSPG2 IGSF10 LAMA1 LAMA2 LAMA3 LAMA4 LAMA5 LAMC1 LAMC2 LAMC3 LRP1 LRP1B LRP2 LRP4 LRP5 LRP6 MATN1 MATN2 MATN3 MATN4 MED13 MED13L MFRP MTOR MUC16 MXRA5 MYH1 MYH10 MYH11 MYH13 MYH14 MYH15 MYH2 MYH3 MYH4 MYH6 MYH7 MYH7B MYH8 MYH9 MYO5A MYO5B MYO5C MYPN NALCN NIPBL NOTCH1 NOTCH2 NOTCH3 NOTCH4 OBSCN OBSL1 PALLD PCDH15 PDS5A PDS5B PDXP PGP RAD50 SBF1 SBF2 SLC16A10 SLC16A12 SLC16A14 SLC16A4 SLC16A6 SLC16A9 SLC26A1 SLC26A2 SLC26A3 SLC26A4 SLC26A5 SLC26A6 SLC26A7 SLC26A8 SLC26A9 SLC9A1 SLC9A2 SLC9A3 SLC9A4 SLC9A5 SMG1 SPEG SPTA1 SPTAN1 SPTB SPTBN1 SPTBN2 SPTBN4 SPTBN5 SZT2 TBXAS1 TNFAIP6 TPRX1 TRRAP TSSK1B TSSK2 TSSK3 TSSK4 TSSK6 TTC3 TTN UGT1A10 UGT1A3 UGT1A4 UGT1A5 UGT1A6 UGT1A7 UGT1A8 UGT1A9 UGT2A1 UGT2A2 UGT2A3 UGT2B10 UGT2B11 UGT2B15 UGT2B17 UGT2B28 UGT2B4 UGT2B7 UGT8 VIT VPS13B VWA2 WDFY3 WDFY4
Column: ACEL-21-e13716-s005.xlsx-S4E_dsb2_UP-Unnamed_24
Caption: one trial and 13 were short‐lived in at least two trials (Figure 1a,b, Table **S1**)  Table S1  Click here for additional data file

Genes (110): ADIPOQ BSPRY C1QTNF2 C1QTNF7 C1QTNF9 C1QTNF9B COLQ FLG FLG2 FSD2 H2BC1 H2BC10 H2BC11 H2BC12 H2BC12L H2BC13 H2BC14 H2BC15 H2BC17 H2BC18 H2BC21 H2BC26 H2BC3 H2BC4 H2BC5 H2BC6 H2BC7 H2BC8 H2BC9 H2BW1 H2BW2 HRNR KCTD2 KCTD5 LOC102724334 MARCO MEFV MID1 NCOA5 OTOL1 PTCHD1 PTCHD3 PTCHD4 RFPL1 RFPL2 RFPL3 RFPL4A RFPL4AL1 RFPL4B RNF39 SFTPD SP1 SP2 SP3 SP4 SP5 SP6 SP7 SP8 SP9 TRIM10 TRIM11 TRIM15 TRIM17 TRIM21 TRIM22 TRIM25 TRIM26 TRIM27 TRIM31 TRIM34 TRIM35 TRIM36 TRIM38 TRIM39 TRIM39-RPP21 TRIM4 TRIM41 TRIM43 TRIM43B TRIM49 TRIM49B TRIM49C TRIM49D1 TRIM49D2 TRIM5 TRIM50 TRIM51 TRIM52 TRIM58 TRIM6 TRIM6-TRIM34 TRIM60 TRIM61 TRIM62 TRIM64 TRIM64B TRIM65 TRIM68 TRIM69 TRIM7 TRIM72 TRIM73 TRIM74 TRIM75 TRIM77 TRIML1 TRIML2 TUT4 TUT7
Column: ACEL-21-e13716-s005.xlsx-S4F_dsb-2_DOWN-Unnamed_28
Caption: one trial and 13 were short‐lived in at least two trials (Figure 1a,b, Table **S1**)  Table S1  Click here for additional data file

Genes (104): ADIPOQ BSPRY C1QTNF2 C1QTNF7 C1QTNF9 C1QTNF9B COLQ FLG FLG2 FSD2 H2BC1 H2BC11 H2BC12 H2BC12L H2BC13 H2BC14 H2BC15 H2BC17 H2BC18 H2BC21 H2BC26 H2BC3 H2BC5 H2BC9 H2BW1 H2BW2 HRNR KCTD2 KCTD5 MARCO MEFV MID1 NCOA5 OTOL1 PTCHD1 PTCHD3 PTCHD4 RFPL1 RFPL2 RFPL3 RFPL4A RFPL4AL1 RFPL4B RNF39 SFTPD SP1 SP2 SP3 SP4 SP5 SP6 SP7 SP8 SP9 TRIM10 TRIM11 TRIM15 TRIM17 TRIM21 TRIM22 TRIM25 TRIM26 TRIM27 TRIM31 TRIM34 TRIM35 TRIM36 TRIM38 TRIM39 TRIM39-RPP21 TRIM4 TRIM41 TRIM43 TRIM43B TRIM49 TRIM49B TRIM49C TRIM49D1 TRIM49D2 TRIM5 TRIM50 TRIM51 TRIM52 TRIM58 TRIM6 TRIM6-TRIM34 TRIM60 TRIM61 TRIM62 TRIM64 TRIM64B TRIM65 TRIM68 TRIM69 TRIM7 TRIM72 TRIM73 TRIM74 TRIM75 TRIM77 TRIML1 TRIML2 TUT4 TUT7
Column: ACEL-21-e13716-s005.xlsx-S4F_dsb-2_DOWN-Unnamed_29
Caption: one trial and 13 were short‐lived in at least two trials (Figure 1a,b, Table **S1**)  Table S1  Click here for additional data file

Genes (284): ACAP1 ADAM33 ADM ADRA1B AEBP1 AJM1 ALOX5AP ARHGAP30 ART4 ASPN BEST1 BEX5 BMPR1B C1QA C1QB C1QC C1QTNF7 C1orf162 C2 C3AR1 C5AR1 C7 CAB39L CACNA2D2 CARMIL2 CCDC102A CCDC181 CCN1 CCN2 CCN5 CCNO CD209 CD28 CD33 CD37 CD3E CD53 CD69 CD72 CD84 CDH11 CDKL2 CDKN2A CDS1 CFH CFI CHI3L1 CLCNKA CLDN11 CLEC2B CLEC7A CMKLR1 CMTM7 CNTFR COL8A2 COLGALT2 COX4I2 CP CPA3 CPEB1 CPS1 CRTAC1 CTHRC1 CTSK CTSS CXCL9 CXCR4 CYS1 DACT3 DDIT4 DENND2D DEPP1 DERL3 DIO3 DKK2 DNAH11 DOCK2 DPP4 DPYSL4 DRD4 EBI3 ECM2 EDA2R EFEMP1 ELN ENPEP EPB41L3 EPHA3 EPS8L2 ETV1 EVI2B EYA2 EYA4 F13A1 FAM167B FAM184A FAM229A FBLN1 FCER1G FCGR2A FCGR3A FCGR3B FDXR FERMT3 FGF14 FGF17 FGR FIBIN FMO2 FMO3 FNDC5 FOXO6 FPR1 FRZB FST FXYD5 GALNT17 GDF15 GPM6A GRIK2 GZMK HBA2 HBB HCLS1 HCST HDC HGF HK3 HLA-DOA HSPB6 HYDIN IGFBP3 IL10RA IL18 IL2RG IL7R INPP5D ISLR ITGA10 ITGA11 ITGAL ITGB2 ITGBL1 ITK JAML KCNJ5 KCNK2 KCNT2 KCP KIAA1755 KIF19 KLHL6 KLKB1 KLRK1 L3MBTL4 LAIR1 LAPTM5 LCN10 LCP2 LGI4 LILRB1 LILRB2 LMO3 LOX LRP1B LRRN3 LRRN4CL LSP1 LST1 LTBP2 LUM MAPK4 MATK MCOLN3 MFAP4 MGP MMP2 MPZL2 MS4A14 MS4A4A MS4A6A MS4A7 MSR1 MYL3 MYO1F MYO1G MYO7A NAP1L2 NCF4 NEGR1 NELL2 NOX4 NPTXR ODAD2 OSCAR P2RX7 PAMR1 PARVG PCDH10 PCDH9 PCDHB7 PCDHB9 PCLO PCOLCE PDGFD PDGFRL PDZRN4 PGR PI16 PIK3R5 PLA1A PLAG1 PLAT PRELP PRPH PSAT1 PSTPIP1 PTCHD4 PTN PTPN7 PYHIN1 QPRT RAC2 RADX RANBP3L RASAL3 RASGRF2 RASGRP1 RBM47 RGS1 RIPOR3 RND2 ROBO2 SACK1D SASH3 SCIN SCN2A SEMA3E SEPTIN4 SERPING1 SFRP2 SHISA3 SIRPB2 SKAP2 SLAMF6 SLC14A1 SLC1A7 SLCO4A1 SNX20 SORCS2 SPATA18 SPI1 STAB1 TAGAP TBC1D10C TCEAL2 TFEC THBS4 TLR2 TM6SF2 TMC8 TMEM119 TMEM130 TMEM176A TMEM221 TMIE TMIGD3 TNNT2 TPH1 TPPP3 TPSAB1 TPSB2 TYROBP VENTX VIT VSIG4 VWCE WAS ZAP70 ZMAT3 ZNF208 ZNF385B ZNF676 ZNG1E
Column: ACEL-21-e13716-s005.xlsx-7D_ChatsirisupachaiEtal_Overlap-Unnamed_12
Caption: one trial and 13 were short‐lived in at least two trials (Figure 1a,b, Table **S1**)  Table S1  Click here for additional data file

Paper: PMC9649607 (part 2 of 2)
